Paper: PMC11171696
Source: Rummagene, which extracts columns of genes from supplementary tables. Genes are given as human symbols even where the study used another organism, and not in the table's order.

Column: cells-13-00980.nxml-Table_1-Interactor
Genes (23): EIF4A1, RAD21, RAD50, H2AX, DDX17, RPL10, EIF3CL, EIF3C, EIF3D, ESCO2, AGO1, CHD3, EIF4A3, BAZ1A, AGO2, EXOSC3, NONO, CTCF, TUFM, ALYREF, POLR2A, EIF3F, DUX4

Column: cells-13-00980.nxml-Table_1-Interactor_1
Genes (29): RPL3, RPL4, RPL6, RPL32, RPL5, RPL9, RPL18A, RPL10A, RPL14, RPL19, RPL28, RPLP2, RPL7A, RPS11, RPL36, RPL11, RPL38, RPL7, RPL23, RPLP0, RPL23A, RPL17, RPL26L1, RPL30, RPL8, RPL18, RPL15, RPL22, RPL27

Column: cells-13-00980.nxml-Table_1-Interactor_2
Genes (24): RPS7, RPS8, RPS23, RPS3, RRBP1, SMC3, SMARCA4, RPS16, SAFB, RPS3A, RPS2, RRP12, RPS9, SARNP, RPS6, RPS12, RPS15A, RPS14, SFPQ, RPS18, RSL1D1, RPS27, RPS4X, RPS13
